Paper: PMC10746608 (part 22 of 37)
Source: Rummagene, which extracts columns of genes from supplementary tables. Genes are given as human symbols even where the study used another organism, and not in the table's order.

Column: 427_2023_709_MOESM4_ESM.xlsx-SOX2_targets_enrichment-Unnamed_138
Caption: goal, we first performed enrichment analyses on the lists of the known targets of **4**  Supplemental data file 4. GO analyses of TFs KLF4, MITF, NR3C1, and SOX2. (XLSX 2673 kb)
Genes (54): ADCY4, AK3, ALOX5, AP2M1, CACNG3, CAPZA2, CD59, COL5A1, COX5A, CUX1, CYP3A5, DCP2, DHDDS, DMD, EGFR, ELOC, ELOVL7, FABP6, FAS, FBXO32, FGD5, FOXC1, HSPA13, IL6, KAT2B, KIT, KITLG, LEFTY2, LY6E, MYD88, MYO1C, NAPG, NEDD4, PGRMC1, PNPLA8, PORCN, PPARA, PSMA8, PSMC2, PSMD11, PTF1A, RELN, RGS16, SEMA6D, SGK1, SLC16A1, SRC, SREBF2, STX5, THBS2, TMPRSS4, VEGFA, WNT8A, ZNF589

Column: 427_2023_709_MOESM4_ESM.xlsx-SOX2_targets_enrichment-Unnamed_139
Caption: goal, we first performed enrichment analyses on the lists of the known targets of **4**  Supplemental data file 4. GO analyses of TFs KLF4, MITF, NR3C1, and SOX2. (XLSX 2673 kb)
Genes (55): ABLIM1, ADCY2, APOL3, ARMCX3, AURKB, BCL2L11, CACNB2, CDK6, CHML, CKB, COL6A1, COX5A, CTNNB1, DLG4, DYNC1I2, EEF2, EGFR, EIF4E2, FSTL3, G0S2, GGA2, GK, GRIA2, ITPR2, KITLG, MAP4K3, MAX, MED23, MED25, MED27, NCAM1, NFE2L2, NOTUM, NUP35, PARD6G, PCYOX1L, PGRMC2, PRKX, PSMA8, PSMB3, RAE1, REST, RPS27L, SCD, SH3GL2, SPP1, TAGLN, THBS1, TMOD3, TRIP10, TULP3, WRN, ZNF225, ZNF235, ZNF335

Column: 427_2023_709_MOESM4_ESM.xlsx-SOX2_targets_enrichment-Unnamed_140
Caption: goal, we first performed enrichment analyses on the lists of the known targets of **4**  Supplemental data file 4. GO analyses of TFs KLF4, MITF, NR3C1, and SOX2. (XLSX 2673 kb)
Genes (53): AADAT, ACVR1B, ALDH3A2, APBA2, APOC2, AURKA, BGLAP, BLM, CACNB3, CACNG4, CCL2, CD55, CXCR4, CYP3A7, DNAJB1, EGFR, EPS15, EXOSC9, FARP2, FBXO30, FES, FGF14, GGA1, GPC1, GRHL1, GSTA4, GSTP1, HMGCR, HSD17B1, ITGB1, ITPR3, JAM2, KRAS, MAP4K4, MED26, MMP13, NCOR2, PDXK, PF4, PPARD, PRKX, PSMA8, RFNG, RPL18, SAMM50, SEMA5A, SGK2, SGK3, TTLL9, TUBGCP2, UBB, USP8, VAPA

Column: 427_2023_709_MOESM4_ESM.xlsx-SOX2_targets_enrichment-Unnamed_141
Caption: goal, we first performed enrichment analyses on the lists of the known targets of **4**  Supplemental data file 4. GO analyses of TFs KLF4, MITF, NR3C1, and SOX2. (XLSX 2673 kb)
Genes (53): ADAM10, ADCY1, BCAP31, CA12, CACNB4, CARM1, CD55, CDK1, CDK5R2, CSF3R, CTNNA1, CUL1, CYP8B1, DGKE, DMD, EGFR, ERBB3, EXOSC6, FBXO31, FGF19, GSTA3, ITGA5, JAM3, LMAN1, MAP2K1, MAP3K2, MAP4K4, MED25, MED29, NCOR1, NEDD4, NR2C2, OBSCN, PFKFB3, PROKR1, PRRG4, PSMB1, PSMB3, PSMB9, PTGER2, PTGS2, PTPN6, RASGRP1, RPL12, SH3BP4, SNAP25, SPSB4, THBS3, TLR4, UBC, WRN, ZNF224, ZNF595

Column: 427_2023_709_MOESM4_ESM.xlsx-SOX2_targets_enrichment-Unnamed_142
Caption: goal, we first performed enrichment analyses on the lists of the known targets of **4**  Supplemental data file 4. GO analyses of TFs KLF4, MITF, NR3C1, and SOX2. (XLSX 2673 kb)
Genes (51): ADCY7, APOC1, BDH2, CBFB, CDK2, CENPU, COL4A2, CST6, CTNNB1, DGKD, EGFR, FABP1, FGD4, FGF20, FLNC, GABBR2, GBP2, GGA3, HIRA, HSP90AB1, KCNH8, KNG1, LAMB3, LMNA, MAP3K2, MED23, MET, MSI1, NUP58, PDIA6, PHIP, PKMYT1, PLAGL1, PLXNB3, PSMA1, PSMA8, PSMB3, PSMC2, RELN, RIC1, RPL15, RPS27L, SEMA3A, SEMA5A, SF3B1, SGK1, SNTB1, SP3, STX5, THBS2, ZNF473

Column: 427_2023_709_MOESM4_ESM.xlsx-SOX2_targets_enrichment-Unnamed_143
Caption: goal, we first performed enrichment analyses on the lists of the known targets of **4**  Supplemental data file 4. GO analyses of TFs KLF4, MITF, NR3C1, and SOX2. (XLSX 2673 kb)
Genes (53): AEBP2, ARMCX1, ARNT2, CACNG7, CKB, CNTN2, COL22A1, COL4A1, CRYBA4, CUX1, DGKB, DNAJB1, DRP2, EGFR, EGLN3, EIF4E2, ERBB4, EXTL2, FABP3, FARP1, FAS, FGF18, GNG2, GPAM, IRS2, ITGA9, ITGB3, LAMA3, LAMTOR2, MAP3K3, MDM2, NANOS3, NCOR1, NCOR2, NQO1, NUP160, PHF21A, PKP4, PSMB1, PSMB3, PTGES2, PTPN2, RAB3C, RPL13, RPL18, SERPINB13, SHC1, SMAD2, THBS1, TP53I11, TP53INP1, ZNF217, ZNF587

Column: 427_2023_709_MOESM4_ESM.xlsx-SOX2_targets_enrichment-Unnamed_144
Caption: goal, we first performed enrichment analyses on the lists of the known targets of **4**  Supplemental data file 4. GO analyses of TFs KLF4, MITF, NR3C1, and SOX2. (XLSX 2673 kb)
Genes (52): AADAC, ADAM10, BCL2, BDH1, CAPN13, CCL20, CD55, CDH4, CPSF6, CREB5, CSF3R, DLST, EGFR, EXOSC5, FABP6, FARP2, FBXO27, GNG4, HSPA13, ITPKB, KMT2C, LMAN2, MAPK9, MCF2, MDM4, NTF3, NTRK2, ORC4, PIK3AP1, PLXNB2, POLR2E, POMT1, PROS1, PSMB1, PTHLH, RAB37, RAP1B, RELN, RNF2, RNMT, RXRA, SGK2, SLC16A1, SORT1, SRSF11, STX5, SVIL, TAL1, TBL1XR1, TNRC6A, VCP, ZNF227

Column: 427_2023_709_MOESM4_ESM.xlsx-SOX2_targets_enrichment-Unnamed_145
Caption: goal, we first performed enrichment analyses on the lists of the known targets of **4**  Supplemental data file 4. GO analyses of TFs KLF4, MITF, NR3C1, and SOX2. (XLSX 2673 kb)
Genes (53): AP2B1, ARHGEF26, ATP9A, AURKA, BCAP31, CAPN12, CCNB2, CDKN2B, COL4A3, COX5A, ELOC, ERBB2, ETNK1, EXTL1, F13A1, FABP6, FGF1, FSCN1, ITPR2, KIF3A, LAMTOR3, MAP3K1, MDM2, MED25, MTF2, NFYA, NR1I3, OGT, PAK1, PHLPP2, PITPNM2, PLXNB1, PPP2R3C, PROS1, PSMA8, PSMB1, PSMB3, PTEN, PTGS2, RBBP7, SALL1, SERTAD2, SMAD3, STAT1, STX5, THBS3, TLR4, TNRC6B, TRAPPC10, VRK3, WWP2, ZIM2, ZNF589

Column: 427_2023_709_MOESM4_ESM.xlsx-SOX2_targets_enrichment-Unnamed_146
Caption: goal, we first performed enrichment analyses on the lists of the known targets of **4**  Supplemental data file 4. GO analyses of TFs KLF4, MITF, NR3C1, and SOX2. (XLSX 2673 kb)
Genes (51): ACVR1C, ADD3, AKR1C3, ANGPT1, AP2B1, ARHGEF28, BID, CAP2, CAPN10, CCL20, CD59, CDH2, CENPU, COL4A5, CYCS, ETNK1, EXOSC4, FASLG, FGF2, FGFR1, FRK, GPC1, GTF2F2, HDAC7, IGF2BP1, LEO1, LPCAT2, MAPKAPK5, MET, MSN, MYO9A, NCOR1, NFE2L2, NRIP1, ORC6, PARD6B, PHLPP1, PLIN3, PSAP, PSMA8, PSMB9, RAB3D, RARA, RPL15, SELENBP1, SPP1, SRRT, TARS1, TPK1, TTF2, ZNF586

Column: 427_2023_709_MOESM4_ESM.xlsx-SOX2_targets_enrichment-Unnamed_147
Caption: goal, we first performed enrichment analyses on the lists of the known targets of **4**  Supplemental data file 4. GO analyses of TFs KLF4, MITF, NR3C1, and SOX2. (XLSX 2673 kb)
Genes (50): ABL1, ACSBG1, ADCYAP1, ARHGAP18, BDH2, BRD7, CCL2, CHML, CREB5, EGF, EGFR, ERBB3, ETS1, EXOSC6, FARP1, FGF13, FGF9, GNG8, ITGB1, KIAA1549, LAMA2, MAP4K4, MAPK1, MCFD2, MFAP3, MKNK1, ORC1, PCDH7, PNPLA3, PPARG, PSMB1, PSMC2, PTGS1, PTPRZ1, QKI, RAB11A, RAF1, RELN, RXRA, SLC8A1, STAT1, STX3, STX5, TNFRSF11B, TNRC6A, UBE2D3, VEGFA, WDR11, ZNF222, ZNF225

Column: 427_2023_709_MOESM4_ESM.xlsx-SOX2_targets_enrichment-Unnamed_148
Caption: goal, we first performed enrichment analyses on the lists of the known targets of **4**  Supplemental data file 4. GO analyses of TFs KLF4, MITF, NR3C1, and SOX2. (XLSX 2673 kb)
Genes (52): ABHD12, ADAM17, APOL1, ARHGAP17, BGLAP, BRD7, CAP2, CENPF, DNAJB1, DSC1, FGF12, FGF17, FGF3, FOXO3, FYN, GSK3B, HIRA, HUWE1, INPPL1, ITGA9, LAMA1, MAPK1, MCF2, MFAP2, MX1, NTF3, PKN2, PLCB4, PLIN2, POMT1, PPARA, PSMA8, PSMB3, RIMBP2, RORA, RPL15, RPL18, RPRM, SALL4, SEMA7A, SF3A3, SKI, STAT6, SUMO1, TAF9B, TGFB2, TJP1, TNKS2, TNRC6B, UBB, VEGFC, WNT11

Column: 427_2023_709_MOESM4_ESM.xlsx-SOX2_targets_enrichment-Unnamed_149
Caption: goal, we first performed enrichment analyses on the lists of the known targets of **4**  Supplemental data file 4. GO analyses of TFs KLF4, MITF, NR3C1, and SOX2. (XLSX 2673 kb)
Genes (50): ABI2, ABLIM1, ACTR2, AGRN, ANGPT1, BDH1, CBX5, CDK8, CDKN2B, COX6C, DOCK10, EPS15, EXOSC9, EXTL2, FGF4, FGFR3, FOXO1, GK, GNA12, GZMB, HSD17B2, HSP90AB1, KRTAP3-2, LAMA4, MAPK12, MEF2D, MYCN, NCAM1, NOTCH1, ORC3, P4HB, PARK7, PDP1, PHLPP2, PPARG, PPP2R3C, PSMB3, PSMD11, PTEN, RFFL, RORA, RPL18, SLC1A5, SNX18, STX2, TAF9B, UGT1A6, WRN, WWP2, ZNF235

Column: 427_2023_709_MOESM4_ESM.xlsx-SOX2_targets_enrichment-Unnamed_150
Caption: goal, we first performed enrichment analyses on the lists of the known targets of **4**  Supplemental data file 4. GO analyses of TFs KLF4, MITF, NR3C1, and SOX2. (XLSX 2673 kb)
Genes (51): AGRN, ANGPT1, AP2M1, ARHGAP12, ATP6V1G3, BGLAP, BRF2, CACNA1D, CAPZA2, CCL2, CD55, CENPH, DOCK11, ERBB4, EVC2, EXOSC5, FARP2, FBXO22, FGF19, FGFR2, HBG2, HSP90AA1, IGF1R, ITGB3, KCNG2, LAMA3, LAMB3, LCLAT1, LMNA, MAPK1, MAPK4, MAPKAPK3, MSLN, MYO9A, NFIA, NQO1, PDZK1IP1, PHLPP1, PIGA, POLR2J, PPARA, PPARD, PSMB1, PSMB9, SEMA5A, SHC1, SOCS2, SPP1, UBC, VEGFA, ZNF224

Column: 427_2023_709_MOESM4_ESM.xlsx-SOX2_targets_enrichment-Unnamed_151
Caption: goal, we first performed enrichment analyses on the lists of the known targets of **4**  Supplemental data file 4. GO analyses of TFs KLF4, MITF, NR3C1, and SOX2. (XLSX 2673 kb)
Genes (50): ABL1, ACSBG2, BCL2L1, CACNA1C, CCN2, CDC73, CENPF, CENPU, COL4A2, E2F8, EGF, EPS15, EXTL1, FGF18, FGF5, FLNB, GRB14, HSD3B2, HSF1, HSPA5, IL2RG, IRS2, IVD, KSR1, LAMA2, MAP2K1, MAPK1, MAPK10, MPP2, NFIB, NHERF1, NOTCH4, POFUT2, PPP1R14C, PSMB1, PSMB3, RIC1, SCD5, SF3A2, SNCG, SPP1, STIP1, SULF1, TAOK3, TREM2, TRIP10, UGT1A10, WDR11, ZNF587, ZNF595

Column: 427_2023_709_MOESM4_ESM.xlsx-SOX2_targets_enrichment-Unnamed_152
Caption: goal, we first performed enrichment analyses on the lists of the known targets of **4**  Supplemental data file 4. GO analyses of TFs KLF4, MITF, NR3C1, and SOX2. (XLSX 2673 kb)
Genes (50): ANGPT1, AP2B1, ARHGAP20, ATP6V1G3, ATRNL1, ATRX, BRF1, BRPF3, CAPZB, CCL1, CCL20, CCND3, CENPF, COL4A1, DLC1, DPYD, ERBB2, EXOSC4, FGF10, FLNC, FOXO3, HS3ST1, KITLG, LAMA1, LAMC1, LMNA, MDM2, MGLL, MSI1, PLAGL1, PLAU, PTGES2, PXN, RAE1, RORA, RPS9, SH3BP5, SHKBP1, SMAD2, SOCS3, STAT1, STK17B, THBS2, TM7SF2, TUBB6, UBAP1, UBL4A, VEGFC, ZIM2, ZNF473

Column: 427_2023_709_MOESM4_ESM.xlsx-SOX2_targets_enrichment-Unnamed_153
Caption: goal, we first performed enrichment analyses on the lists of the known targets of **4**  Supplemental data file 4. GO analyses of TFs KLF4, MITF, NR3C1, and SOX2. (XLSX 2673 kb)
Genes (50): ABI2, ARHGAP35, BCHE, CDH2, CKM, COL4A3, DLC1, EGF, FAS, FGF9, FGFR1, FOXO1, HBG1, HES3, HNMT, HTRA1, ITPKA, LAMA4, LAMP2, MAPK1, MEF2D, NCK2, NF1, NPM1, NR1H2, NRG1, PPARD, PPP1CC, PPP2R3A, PSMB1, PSMB9, QPCT, RAB11B, RAB3GAP2, RPL15, RXRA, SEMA6A, SERPINB13, SLIT3, SORT1, STAT1, STIP1, STK38, SUMO1, TAOK3, TGFB2, THBS1, TXNRD1, WNT7B, ZNF586

Column: 427_2023_709_MOESM4_ESM.xlsx-SOX2_targets_enrichment-Unnamed_154
Caption: goal, we first performed enrichment analyses on the lists of the known targets of **4**  Supplemental data file 4. GO analyses of TFs KLF4, MITF, NR3C1, and SOX2. (XLSX 2673 kb)
Genes (48): ABL2, ACAA1, ADRB2, ASAH1, BCAP31, CACNG3, CAV1, CCL20, CCND1, CENPH, CENPL, DAB2IP, ECEL1, EGFR, ELMO1, FAS, FGF13, FLNC, FYN, HSPA1A, ITGAV, ITGB1, KIF5A, LAMA3, LEO1, MBD2, NEUROD1, NFIX, NPM1, PIGK, PITRM1, PSMB3, PSMC2, RAB11B, RAB9A, RPS7, SCN9A, SMAD3, STAT3, STK17B, SUMO2, TBL1X, TIGAR, TRAPPC10, TUBB3, UROD, VPS37A, ZNF222

Column: 427_2023_709_MOESM4_ESM.xlsx-SOX2_targets_enrichment-Unnamed_155
Caption: goal, we first performed enrichment analyses on the lists of the known targets of **4**  Supplemental data file 4. GO analyses of TFs KLF4, MITF, NR3C1, and SOX2. (XLSX 2673 kb)
Genes (49): ALOX5AP, AP2B1, ASAH2, ATXN7, CCNG1, CDH1, COL4A5, COPG2, DAB2IP, EXOSC9, FGFR3, FOXO3, GSK3B, GSN, GUCY1B1, HADH, IL2RG, KIF18A, KRAS, L2HGDH, MAP4K3, MAPK12, MBD2, MGMT, NR1H3, NRG2, NRTN, PDLIM4, PKN2, PLXNA1, PMEPA1, RBBP7, RNMT, RPL18, RPS8, SCN5A, SIRPA, SLC25A44, STIP1, TAF15, TAOK3, TCF7L2, TECTA, THBS3, TRIP10, UBE2C, VEGFA, WWOX, ZNF227

Column: 427_2023_709_MOESM4_ESM.xlsx-SOX2_targets_enrichment-Unnamed_156
Caption: goal, we first performed enrichment analyses on the lists of the known targets of **4**  Supplemental data file 4. GO analyses of TFs KLF4, MITF, NR3C1, and SOX2. (XLSX 2673 kb)
Genes (50): AGRN, AP2M1, ATP2B1, ATP6V1A, ATP6V1G3, CACNA1I, CACNG4, CD83, CDK5, CDKN2B, CENPM, CHRM2, CXCL8, CYP8B1, EGF, EIF5B, FADS1, FAM3C, FKBP1B, FOXO1, GTF2H1, H2BC12L, JAM3, KITLG, KSR2, MAP3K11, NEO1, NFYA, NR1I3, NUDT13, PIAS4, PIGL, PIM1, PSMB1, PSMB9, RAB11A, RELN, RHPN2, RPS5, S100P, SGMS1, SHKBP1, STAT1, STK38, TAF12, TCF7L1, TEK, THBS2, WNT7A, ZNF589

Column: 427_2023_709_MOESM4_ESM.xlsx-SOX2_targets_enrichment-Unnamed_157
Caption: goal, we first performed enrichment analyses on the lists of the known targets of **4**  Supplemental data file 4. GO analyses of TFs KLF4, MITF, NR3C1, and SOX2. (XLSX 2673 kb)
Genes (50): ACACA, AKR1D1, BAG1, BID, CFLAR, COMMD10, CTNNB1, DLC1, ECT2, ENPP7, FABP1, FGFR2, GNAQ, GNG2, GTF2H2, HSF1, HSP90AA1, HSP90AB1, HSPA2, LAMB3, LAMTOR3, MAPK4, MEF2D, NANOS1, NECTIN3, NQO1, NUDT12, PCGF6, PIM2, PLCB1, POGK, PPP2R2C, PSMB9, RAB2A, RNASEH2A, SAA2, SCARB2, SDCBP, SEMA5A, SEMA6D, SH3GL2, SRRT, STAT1, STAT3, TAF13, THBS1, TJP1, TNRC6C, TRAT1, VPS37B

Column: 427_2023_709_MOESM4_ESM.xlsx-SOX2_targets_enrichment-Unnamed_158
Caption: goal, we first performed enrichment analyses on the lists of the known targets of **4**  Supplemental data file 4. GO analyses of TFs KLF4, MITF, NR3C1, and SOX2. (XLSX 2673 kb)
Genes (48): AKR1C3, ARHGEF12, BCL2L1, BMF, CENPL, CENPN, CHST5, EGFR, FEM1B, FOXL2, FOXP1, GDPD1, GNB2, GNG4, GOPC, GPAM, HSPA1B, IFNA14, IL1RAP, IL6R, IRS2, KIF18A, KITLG, LAMC3, LMNA, MAP2K1, MAP4K4, MED30, NFYB, PIAS3, PIAS4, PIK3IP1, PPM1B, RAP1B, SH3GL3, SHC3, SKI, SNX18, SRGAP1, SRP68, SSBP2, STAT1, TIGAR, TPTE2, TXNRD1, VEGFA, WWP2, ZNF225

Column: 427_2023_709_MOESM4_ESM.xlsx-SOX2_targets_enrichment-Unnamed_159
Caption: goal, we first performed enrichment analyses on the lists of the known targets of **4**  Supplemental data file 4. GO analyses of TFs KLF4, MITF, NR3C1, and SOX2. (XLSX 2673 kb)
Genes (50): ALB, APLP2, AXL, BRD7, CACNB2, CDK6, CENPF, CUL5, DCC, DLC1, EGF, EGLN1, FGF10, GOLIM4, GOPC, GSS, GSTA4, GTF2H1, HSD17B3, HSPA1A, IFNAR2, KRT13, MAD2L1, MAP3K2, MED31, MSI1, NR3C1, NRG3, PAFAH1B3, PHYH, PPP2R2D, PPP2R3C, PSMA8, PSMB9, PSMC2, PTEN, RAB2B, RAD23A, RPL15, RPS9, SACK1B, SCRG1, STAT1, STAT3, STIP1, TARBP2, THBS3, TIA1, TRIP10, UGT2B10

Column: 427_2023_709_MOESM4_ESM.xlsx-SOX2_targets_enrichment-Unnamed_160
Caption: goal, we first performed enrichment analyses on the lists of the known targets of **4**  Supplemental data file 4. GO analyses of TFs KLF4, MITF, NR3C1, and SOX2. (XLSX 2673 kb)
Genes (47): ABL1, ARFGAP3, ARHGAP35, ARHGEF39, ARID3A, ASNS, ATP2B4, CACNB3, CAPZA2, CDK2, CENPH, CENPM, CYP51A1, ETS2, FGFR1, GART, GOLIM4, GSTA3, GTF2H1, KIF5A, KRAS, LAMTOR2, MAP2K1, MAP3K3, NANOS3, NTF3, PCCA, PCGF5, PCYT2, PKN2, PSMB9, RELN, SDCBP, SEMA6A, SGMS2, SHC1, SLC2A1, SLC38A1, TAF9B, TBL1X, TNRC6C, TRPC4, UBL4A, USP8, WNT7B, WRN, WT1

Column: 427_2023_709_MOESM4_ESM.xlsx-SOX2_targets_enrichment-Unnamed_161
Caption: goal, we first performed enrichment analyses on the lists of the known targets of **4**  Supplemental data file 4. GO analyses of TFs KLF4, MITF, NR3C1, and SOX2. (XLSX 2673 kb)
Genes (46): ABL1, AKR1C3, ALK, BGLAP, CACNB4, CAV1, CDK1, CENPO, CTNNB1, DENND5A, DGAT1, F2R, GNAS, GTF2H2, ITGA1, ITPR1, KITLG, LAMB4, MFHAS1, MGLL, NQO1, NR1H2, NTRK2, PCYT2, PIK3CA, PIK3CD, PKN2, PLXNA2, PTGS2, PYCARD, RAD23B, RALBP1, RPL18, RPS7, RXRA, SCD, SCN9A, SOD2, SPP1, TAOK3, TEK, TNC, TRIP10, USP7, ZNF224, ZNF33B

Column: 427_2023_709_MOESM4_ESM.xlsx-SOX2_targets_enrichment-Unnamed_162
Caption: goal, we first performed enrichment analyses on the lists of the known targets of **4**  Supplemental data file 4. GO analyses of TFs KLF4, MITF, NR3C1, and SOX2. (XLSX 2673 kb)
Genes (46): ABL2, ACLY, AGTPBP1, ALOX5AP, AP2B1, ARHGAP28, ATAD2, ATP1B1, ATP6V1G3, BCL6, BIRC5, CDKN2B, DGAT1, DNM1, DSCAM, ESAM, FABP6, FASLG, FBL, GDPD5, GNG2, GNG8, IFNA14, IGFBP7, MAD2L1, MAP3K1, MDM2, MX1, NRTN, PAFAH1B1, PCCB, PKP1, PLEKHA6, PLOD2, PRR5, PSEN2, PSMB3, RAB9A, REST, SBF2, SKI, SSRP1, TEK, UBAP1, VEGFA, ZNF587

Column: 427_2023_709_MOESM4_ESM.xlsx-SOX2_targets_enrichment-Unnamed_163
Caption: goal, we first performed enrichment analyses on the lists of the known targets of **4**  Supplemental data file 4. GO analyses of TFs KLF4, MITF, NR3C1, and SOX2. (XLSX 2673 kb)
Genes (45): AADAC, ACKR3, AHR, AP2M1, ARHGAP27, ASAH1, ATP2B1, BIRC6, CCND3, CDK2, CENPN, CISH, COX6C, DNM2, EGLN3, ERBB3, GNB5, GSK3B, ITPR2, KBTBD7, LAMC2, MAP2K7, MAPK1, MEF2D, NR1H3, NUDT21, PIPOX, PKP4, PLAAT3, PLAGL1, PLXNA1, PROCR, PSMB9, PTGS1, RAB3GAP2, RPS8, SHKBP1, SRSF11, ST6GALNAC3, STAT1, TJP2, TPM3, TUBGCP4, VAPA, WNT7A

Column: 427_2023_709_MOESM4_ESM.xlsx-SOX2_targets_enrichment-Unnamed_164
Caption: goal, we first performed enrichment analyses on the lists of the known targets of **4**  Supplemental data file 4. GO analyses of TFs KLF4, MITF, NR3C1, and SOX2. (XLSX 2673 kb)
Genes (45): ARHGAP26, BCL2, CDKN2C, CHCHD2, DNM3, DOK2, EGF, ERBB4, FBXW8, GOPC, GSK3A, HGF, HNMT, ITPR3, KRT14, LAMC1, LAMTOR3, MAP4K4, MLH1, MNAT1, MTRF1L, MYH14, NCF2, NEDD4, NTRK2, OAT, PHF5A, PIK3C3, PPP2R3A, PSMB1, PSMC2, RAB5A, RAB9A, RPS5, RXRA, S100P, SH3GL2, SPCS3, TBL1XR1, TPST2, UTRN, VEGFA, WWP1, ZC3H15, ZIM2

Column: 427_2023_709_MOESM4_ESM.xlsx-SOX2_targets_enrichment-Unnamed_165
Caption: goal, we first performed enrichment analyses on the lists of the known targets of **4**  Supplemental data file 4. GO analyses of TFs KLF4, MITF, NR3C1, and SOX2. (XLSX 2673 kb)
Genes (46): ACLY, AJUBA, ALOX5, ANGPT1, ARHGAP24, ASAH2, CCND1, CDK1, CENPL, CKS1B, DNAJA1, EGLN1, F2R, FAM13A, GCK, GNG4, GTF2H1, ITGB3, LAT, LEO1, LRPPRC, MAP2K1, MAP2K6, NFIA, NFYA, PKN2, PLA2G10, PSMC2, RASA1, SAA1, SAA2, SAT1, SEC22A, SEMA6D, SPCS2, SPRY1, SRGAP3, ST6GALNAC3, STK4, TMX3, TNRC6A, TPD52, USP5, VEGFA, WRAP53, ZNF586

Column: 427_2023_709_MOESM4_ESM.xlsx-SOX2_targets_enrichment-Unnamed_166
Caption: goal, we first performed enrichment analyses on the lists of the known targets of **4**  Supplemental data file 4. GO analyses of TFs KLF4, MITF, NR3C1, and SOX2. (XLSX 2673 kb)
Genes (46): ADAM10, APC, ARHGAP23, ARHGDIB, BUB1B, CASP9, CENPF, CENPM, CENPO, COL6A1, COPG2, ETS2, FBXW7, GTF2H2, HIPK2, HSD17B1, HSPA1A, ITGB1, LAMB3, LAMTOR2, MAPK12, NFIB, NFYB, NKX6-1, NSF, PLXNB2, PPP2R3C, PTEN, PTPN3, RAB4A, RAP1B, RPS9, S100P, SEC22C, SEMA7A, SGMS1, SLC25A4, SLC27A2, STIM1, TPST1, UBL4A, WNT5A, XK, YWHAE, ZNF222, ZNF227

Column: 427_2023_709_MOESM4_ESM.xlsx-SOX2_targets_enrichment-Unnamed_167
Caption: goal, we first performed enrichment analyses on the lists of the known targets of **4**  Supplemental data file 4. GO analyses of TFs KLF4, MITF, NR3C1, and SOX2. (XLSX 2673 kb)
Genes (44): BECN1, CACNB2, CASP3, CASP9, CAV1, CCN2, CHRM2, COPS4, CSNK1G2, DCX, DIDO1, DOCK5, EGF, HSD17B2, IDUA, KIF16B, KLF6, LRPPRC, MAD2L1, MAPK10, MNAT1, MSH6, MSI2, NQO1, NTF3, PIK3AP1, PIM1, PPP2R2C, PSMC2, RALGAPA2, SEMA6A, SHC3, SLC27A2, SRGAP1, ST6GALNAC6, STAT3, TNRC6B, TNRC6C, UBB, UBE2E3, VIM, WWOX, ZNF217, ZNF589

Column: 427_2023_709_MOESM4_ESM.xlsx-SOX2_targets_enrichment-Unnamed_168
Caption: goal, we first performed enrichment analyses on the lists of the known targets of **4**  Supplemental data file 4. GO analyses of TFs KLF4, MITF, NR3C1, and SOX2. (XLSX 2673 kb)
Genes (41): ARHGAP35, BECN1, BID, CACNB3, CDKN2B, CENPN, COX6C, DGKQ, DOCK4, ERBB2, GSK3B, GSTP1, IDH2, IGFBP3, ITGAV, LAMB4, LAMTOR3, LAT, MARCKS, MSH2, MYH10, MYH9, NOTCH1, NSFL1C, PPP2R2D, PSMB9, RAD50, RGS4, RPS7, SAA1, SC5D, SCARB2, SEC23A, SLC27A5, SPRED2, TAOK3, TJP2, TNFRSF8, UBC, WNT5A, ZNF333

Column: 427_2023_709_MOESM4_ESM.xlsx-SOX2_targets_enrichment-Unnamed_169
Caption: goal, we first performed enrichment analyses on the lists of the known targets of **4**  Supplemental data file 4. GO analyses of TFs KLF4, MITF, NR3C1, and SOX2. (XLSX 2673 kb)
Genes (43): ABCG1, ARHGAP32, BCL2L1, BMX, CBFB, CDH5, CEPT1, CTNNB1, DOCK10, DOK2, DSCAM, EGLN3, EVL, FAS, FGF20, FRK, GCNT1, HIPK2, KIAA1549, LRPPRC, MAP3K8, MCM7, NCF2, NFIB, NKX3-1, PCGF6, PFKFB1, PKN2, PLXNA4, RINT1, SEC23A, SH3GL3, SMO, SPNS1, SPP1, SRC, TCEA1, TTC5, USP3, VEGFC, WDR1, ZNF211, ZNF225

Column: 427_2023_709_MOESM4_ESM.xlsx-SOX2_targets_enrichment-Unnamed_170
Caption: goal, we first performed enrichment analyses on the lists of the known targets of **4**  Supplemental data file 4. GO analyses of TFs KLF4, MITF, NR3C1, and SOX2. (XLSX 2673 kb)
Genes (43): ADCY4, BRD7, CACNB4, CARM1, CCNE2, CDH4, CDKN2C, CHAT, DIAPH1, DLC1, DOCK9, FAM13A, FAS, FBXO17, GNG8, GOLIM4, GOPC, HSP90AA1, HSPA1A, KRAS, LRP5, MAP2K6, NUMA1, NUP58, PFKFB4, PIM2, PPP1CC, PPP2R3A, PSMB9, QKI, RAB30, RPS8, SCG3, SCN4A, SHC1, SNAP25, SPRED1, TBL1X, THEM4, TIGAR, TNRC6A, UHRF2, ZNF33B

Column: 427_2023_709_MOESM4_ESM.xlsx-SOX2_targets_enrichment-Unnamed_171
Caption: goal, we first performed enrichment analyses on the lists of the known targets of **4**  Supplemental data file 4. GO analyses of TFs KLF4, MITF, NR3C1, and SOX2. (XLSX 2673 kb)
Genes (41): ACACA, ATP6V1H, BUB1B, CARM1, CCNG1, CENPO, COL4A2, COXFA4L2, CXXC1, DCC, DGKK, DIAPH3, DUSP10, E2F3, FBXW9, GC, HMGN2, HSPA1A, ITGA5, ITGB3, KIF5A, KMT2C, KRAS, LAMTOR3, MAPK1, MCM8, NFKBIA, NFYA, NUMA1, PFKFB3, PLXNA3, RAB31, RGS2, RPS5, SKI, STAT1, STK10, TAF9B, TNRC6B, VEGFA, ZNF331

Column: 427_2023_709_MOESM4_ESM.xlsx-SOX2_targets_enrichment-Unnamed_172
Caption: goal, we first performed enrichment analyses on the lists of the known targets of **4**  Supplemental data file 4. GO analyses of TFs KLF4, MITF, NR3C1, and SOX2. (XLSX 2673 kb)
Genes (41): CBR4, CCNE1, CEP164, COL4A1, COPS2, CUL2, DENND5A, DGKH, DLST, DOCK1, DOCK11, DOCK8, EFEMP1, ERCC2, FABP1, FOXK2, FYN, H2AC6, HSPA1B, ITGA3, KCNK1, KITLG, KLB, LGR6, MSI2, MTCL1, MYO18A, NFYB, NR4A2, NTRK2, PCGF5, PKMYT1, PLD3, RALGAPB, RYBP, SEMA6D, SMAD2, SOCS6, USP2, ZNF224, ZNF573

Column: 427_2023_709_MOESM4_ESM.xlsx-SOX2_targets_enrichment-Unnamed_173
Caption: goal, we first performed enrichment analyses on the lists of the known targets of **4**  Supplemental data file 4. GO analyses of TFs KLF4, MITF, NR3C1, and SOX2. (XLSX 2673 kb)
Genes (40): ACAT1, ADAM10, ADCY3, ANGPT1, APBA2, ARHGAP35, AXIN1, BASP1, BCHE, CCNT2, CDH2, COL4A1, DLG5, DOCK7, DOK5, EIF4H, FOXO3, FRK, GSTA3, HMGN1, LRRFIP1, MCM10, MET, NR1H2, PIK3CD, PPP2R2C, PRNP, PSMC2, RAB4A, RCAN1, SBF2, SEC24B, SF3B1, SHC1, SIPA1, SLC9A1, STAT3, TBC1D20, TCEA1, UBE2E1

Column: 427_2023_709_MOESM4_ESM.xlsx-SOX2_targets_enrichment-Unnamed_174
Caption: goal, we first performed enrichment analyses on the lists of the known targets of **4**  Supplemental data file 4. GO analyses of TFs KLF4, MITF, NR3C1, and SOX2. (XLSX 2673 kb)
Genes (39): ADCY2, AP2M1, ARHGDIA, ARNT, ARNT2, ATAD2, BMP2, CCND1, COL4A3, COX6C, DOCK10, FASLG, FBXO15, FEM1C, FOXO1, HSP90AA1, HSPA1A, HSPA1B, ITGA9, ITPR1, KIF16B, LAMB3, LAMTOR2, LGR4, MTM1, MYO10, NCF2, NDOR1, NOXA1, PLEK, POU3F1, PPP2R2D, PSMC2, RAB2A, SMAD3, SYNE2, TIA1, ZNF570, ZNF587

Column: 427_2023_709_MOESM4_ESM.xlsx-SOX2_targets_enrichment-Unnamed_175
Caption: goal, we first performed enrichment analyses on the lists of the known targets of **4**  Supplemental data file 4. GO analyses of TFs KLF4, MITF, NR3C1, and SOX2. (XLSX 2673 kb)
Genes (40): ADCY1, AK3, ARHGDIB, ATP2A3, AXIN2, BNIP3L, CAPZA2, CAV1, CCNT2, CHMP4C, CKS1B, CNTN6, COL4A5, COL4A6, EBP, EGF, FBXO11, GK, IRAG2, KSR1, KYAT1, LEPR, LRPPRC, MED30, MMAB, NFAT5, NOP58, NR1H3, NR4A3, NUCB2, PKN2, PLXNB1, POU3F2, PPP1CC, RAP1GAP, SH3GL2, SRSF11, TAF4, UBE2D3, ZNF697

Column: 427_2023_709_MOESM4_ESM.xlsx-SOX2_targets_enrichment-Unnamed_176
Caption: goal, we first performed enrichment analyses on the lists of the known targets of **4**  Supplemental data file 4. GO analyses of TFs KLF4, MITF, NR3C1, and SOX2. (XLSX 2673 kb)
Genes (39): ADAP1, ADRA1D, ATP2A2, CACNB2, CDC25A, COL4A5, DSEL, F2R, FGF1, HSPA1A, ITPR2, KIF5A, KRAS, LAMB4, LAMTOR2, LAMTOR3, MAP3K11, MED30, MSN, NCBP1, NCF2, NDUFA2, NEUROD1, NFYA, P4HA2, PIM1, PSMB9, RORA, SEC24B, SEMA3C, SEMA7A, SGMS2, SGO2, STK10, TBC1D24, TGFBR2, TPD52, WWP1, ZIM2

Column: 427_2023_709_MOESM4_ESM.xlsx-SOX2_targets_enrichment-Unnamed_177
Caption: goal, we first performed enrichment analyses on the lists of the known targets of **4**  Supplemental data file 4. GO analyses of TFs KLF4, MITF, NR3C1, and SOX2. (XLSX 2673 kb)
Genes (40): ADCY7, ATP11B, CACNB3, CHMP4B, CYP11A1, DOCK11, FAM13A, FAM3C, FBXW2, FEM1B, FGF17, FGF2, GTF2H1, IL6ST, ITPR3, KNTC1, LAMA1, LAMTOR3, LIMS1, LSP1, MAFA, MED30, MED31, NSF, PDPK1, PICALM, PIK3CA, PLEKHA1, RCAN2, RNF141, RORB, RPL23A, SHC3, TEK, THBD, TNRC6A, VEGFA, VEGFC, YWHAQ, ZNF586

Column: 427_2023_709_MOESM4_ESM.xlsx-SOX2_targets_enrichment-Unnamed_178
Caption: goal, we first performed enrichment analyses on the lists of the known targets of **4**  Supplemental data file 4. GO analyses of TFs KLF4, MITF, NR3C1, and SOX2. (XLSX 2673 kb)
Genes (39): AGK, ALB, ARHGAP11A, AXIN1, BAIAP2, BASP1, CAPZB, CCN2, CDK8, DIAPH1, DOK2, FABP1, FADS1, FGF3, GTF2H2, HSPA1B, ILF2, MED31, MYBL2, NICN1, NPC1L1, PAPSS2, PIK3AP1, PMVK, PPP2R3A, PSMD11, RAF1, RALGAPA2, RASGRP1, RNF40, SEMA3D, TBC1D25, TNRC6B, TPM4, TRAF4, TRH, UBE2D3, ZNF222, ZNF333

Column: 427_2023_709_MOESM4_ESM.xlsx-SOX2_targets_enrichment-Unnamed_179
Caption: goal, we first performed enrichment analyses on the lists of the known targets of **4**  Supplemental data file 4. GO analyses of TFs KLF4, MITF, NR3C1, and SOX2. (XLSX 2673 kb)
Genes (37): ABL1, ADRA1B, ARHGDIA, ATN1, BCL2, CACNB4, DLG1, EDC4, FER, FGF4, GSTA3, HSPA1A, IFNAR1, ITGAV, ITGB1, KNG1, LRPPRC, MED31, MYO1E, NFYB, PAPSS1, POLE, PPP2R5A, RAB38, RPL23A, RPP38, SHC1, SRC, THEM4, TPM3, TPST2, TRAF6, TRAIP, VEGFA, WNT5A, WWOX, ZNF211

Column: 427_2023_709_MOESM4_ESM.xlsx-SOX2_targets_enrichment-Unnamed_180
Caption: goal, we first performed enrichment analyses on the lists of the known targets of **4**  Supplemental data file 4. GO analyses of TFs KLF4, MITF, NR3C1, and SOX2. (XLSX 2673 kb)
Genes (37): AMPH, ARHGDIB, ARHGEF28, CDK5, CDKN2B, CLIP1, COL4A2, CRTC3, CXCL12, DOCK5, DUSP14, IP6K1, IPO5, KITLG, MAP2K1, MDM2, NOTCH1, NRG1, PF4, PHF21A, PLEKHA2, PLXNA2, PMVK, PRKG1, PSMB9, PSMC2, PTGS1, PTPN6, RINT1, RORA, SEMA3A, TMOD3, TPST1, TRAF5, TSPAN15, YWHAG, ZFP36

Column: 427_2023_709_MOESM4_ESM.xlsx-SOX2_targets_enrichment-Unnamed_181
Caption: goal, we first performed enrichment analyses on the lists of the known targets of **4**  Supplemental data file 4. GO analyses of TFs KLF4, MITF, NR3C1, and SOX2. (XLSX 2673 kb)
Genes (36): ABCC4, ABL2, BIRC5, CAPZA2, CDK5, COL4A1, COL5A1, CUL2, DOCK4, DUSP10, EIF3M, EXTL1, FGF5, FTL, G6PD, HIPK2, IL1RAP, ILF3, KIF5A, KSR2, MAX, NADK, NCF2, NTN4, PAPOLA, PCGF6, PIK3AP1, PNPLA8, PPP2R2C, PSAP, RAB30, RAP1B, RFC5, SPIRE1, VRK2, ZNF331

Column: 427_2023_709_MOESM4_ESM.xlsx-SOX2_targets_enrichment-Unnamed_182
Caption: goal, we first performed enrichment analyses on the lists of the known targets of **4**  Supplemental data file 4. GO analyses of TFs KLF4, MITF, NR3C1, and SOX2. (XLSX 2673 kb)
Genes (36): ACP5, ALOX5, CRTC1, CYCS, DLG4, DOK5, FES, FOLH1, GRIA1, HSP90AA1, HSP90AB1, IP6K2, ITGA3, KCTD3, KIF3A, KNTC1, LAMTOR2, MET, MSI2, NOTCH4, NRG2, PLXNA1, POSTN, PPP2R2D, PSEN2, PTGES2, RAB31, SEC24D, SEMA3G, SRD5A2, TATDN2, TIGAR, TSPAN14, ZNF33B, ZNF569, ZNF573

Column: 427_2023_709_MOESM4_ESM.xlsx-SOX2_targets_enrichment-Unnamed_183
Caption: goal, we first performed enrichment analyses on the lists of the known targets of **4**  Supplemental data file 4. GO analyses of TFs KLF4, MITF, NR3C1, and SOX2. (XLSX 2673 kb)
Genes (37): ABCD3, ABL1, BRF2, CACNA1D, CAV1, COL4A3, COPS2, CRMP1, CUL2, CXCL16, DMTF1, EIF3L, FAM91A1, FES, FGF9, GRSF1, HAS3, HDAC2, LAMTOR3, NR1H2, PCYT2, PDPK1, PI3, PKN2, PPP2R5C, RAB5B, RALGAPB, RFC3, SKI, SPON2, SRD5A2, TLK1, TMX3, TPM4, UBE2D3, ZNF205, ZNF692

Column: 427_2023_709_MOESM4_ESM.xlsx-SOX2_targets_enrichment-Unnamed_184
Caption: goal, we first performed enrichment analyses on the lists of the known targets of **4**  Supplemental data file 4. GO analyses of TFs KLF4, MITF, NR3C1, and SOX2. (XLSX 2673 kb)
Genes (37): AHCYL1, BRF1, CACNA1C, CCNT2, CD99, CDK1, COL4A2, COL4A5, COPB1, DOCK9, EIF3H, ETV6, FBXW8, FGF19, GCNT2, H2AC7, HSPA1B, KRAS, MAPKAPK3, NKX6-1, NUDT21, PLAUR, RAB37, RAB5A, RALB, RFC4, RORA, SCD5, SEMA3E, STK10, SYNJ2, TCF7, TEX2, TPM3, UPP1, UROS, ZNF567

Column: 427_2023_709_MOESM4_ESM.xlsx-SOX2_targets_enrichment-Unnamed_185
Caption: goal, we first performed enrichment analyses on the lists of the known targets of **4**  Supplemental data file 4. GO analyses of TFs KLF4, MITF, NR3C1, and SOX2. (XLSX 2673 kb)
Genes (37): ADRB2, AKR1C3, BANF1, CCNE1, CCNH, CRLS1, CUL1, DHDDS, EFNA5, EIF3F, EIF4G2, EPX, FGF18, GOT2, H2AZ1, HAS2, HGF, HHAT, HSPA1A, LAMA2, PLA2G4A, PLXNB3, PRKCSH, RAB34, RFC5, RYBP, SEMA3F, SRGAP1, STAT1, TBC1D20, TEK, TGFB2, TGFBR2, TMOD3, UTRN, ZNF566, ZNF570
